Paper: PMC8373961
Gene lists read by software from the paper's tables and supplementary files (Rummagene). Names were converted to human gene symbols, whatever the organism studied; row order is not kept.

Column: 41467_2021_25346_MOESM3_ESM.xlsx-S3-Unnamed_0
Genes (6): BARD1 BRCA2 PALB2 RAD51 RBBP8 UIMC1
